Paper: PMC10602817
Gene lists read by software from the paper's tables and supplementary files (Rummagene). Names were converted to human gene symbols, whatever the organism studied; row order is not kept.

Column: fcell-11-1247632.nxml--Gene_symbol
Caption: From the expression and survival analysis, 15 proteins have been sorted out (**Table 1**)  Gene expression profile across cancer experiments [GPL570 platform (HG-U133_Plus_2)] and cell lines after NVA-IT treatmentC3CYCSGCGDI1GDI2HNRNPCL1HBZCLEC3BKRT32KRT37KRT38PRDX4RANSYNCRIPYWHAE
Genes (15): SYNCRIP, CLEC3B, GDI2, GDI1, GC, RAN, KRT38, CYCS, YWHAE, HBZ, PRDX4, KRT32, KRT37, HNRNPCL1, C3
